Paper: PMC12781852
Source: Rummagene, which extracts columns of genes from supplementary tables. Genes are given as human symbols even where the study used another organism, and not in the table's order.

Column: ijbsv22p1016s1.pdf-0-RSPO4
Genes (5): LGR5, LGR4, RNF43, ZNRF3, GAPDH
